Paper: PMC12317938
Gene lists read by software from the paper's tables and supplementary files (Rummagene). Names were converted to human gene symbols, whatever the organism studied; row order is not kept.

Column: 12672_2025_3308_MOESM2_ESM.xlsx-Smoker_up_miRNA_target_pairs-Unnamed_1
Genes (258): ABCB1, ABCC5, ABCG1, ACSL4, AGMAT, AGO2, AKAP11, ALDOA, ANGPT4, ANKEF1, ANKRD13A, AP1S2, ARSL, ATL2, ATP8B3, ATRX, BCL2, BCL2L11, BCL2L2, BDH1, BDKRB2, BDNF, BECN1, BIRC2, BIRC5, BMP3, BMPR2, BTG3, C1QBP, CAB39, CAPRIN1, CASP3, CCDC71L, CCND1, CCP110, CDC42, CDH1, CDK6, CEP19, CERCAM, CHDH, CHMP1B, CIAO1, CIP2A, CKAP2L, CLEC12B, CNTLN, COL1A1, CREB5, CTC1, CXCL8, CXCR4, CYBB, DAZAP2, DDX3X, DENND4C, DEPDC1, DEPTOR, DLG4, DVL3, EDEM1, EFNB2, EIF2AK2, EIF2S1, ELAVL4, ELOVL6, EMC1, EPC1, EPHX4, ERBB2, ERCC1, ETV6, EXOC6, EZR, F2, FAM184B, FAM234B, FBXL18, FBXL5, FHL2, FNDC3A, FOXC1, FOXM1, FUS, FZD1, GALNT1, GATA6, GIGYF1, GNAQ, GPHN, GTF2B, HMGA2, HMGB1, HMGB2, HMX1, HOXA10, IGF1, IGF1R, IGF2BP3, IGFBP2, IKZF2, IKZF3, IL11, IRAK1BP1, ITGB1, ITPR1, JAK2, KCNJ3, KCNQ2, KHDRBS1, KIAA1191, KLF4, KLHL28, KMT5A, KNSTRN, LDHB, LEPROTL1, LETM1, LRRC55, LYZ, LZIC, M6PR, MAP1LC3B, MAP2K1, MAP3K8, MAPK1, MCRS1, MDM2, MEIS1, MEIS2, METRN, MMP9, MSANTD4, MST1R, MTDH, MYC, MYCN, MYLIP, MYO18A, NCAM1, NDUFC2, NFIB, NFKB1, NLRP9, NOTCH1, NTRK2, NUDT3, NUP42, NUP54, OCIAD2, OIP5, OR51E2, ORC1, PARP1, PARP15, PDK1, PEX26, PFKP, PGPEP1, PHLPP1, PIK3CA, PIKFYVE, PLCG2, POLR1H, PPIL4, PPM1K, PPWD1, PRRC2B, PRRG4, PRXL2C, PTGS2, PURB, PXK, RAB10, RAB19, RAB22A, RAB40B, RASD1, RASSF9, REL, RET, RHOA, RNF115, RPF2, RRAS2, RRP36, RUNX2, RUNX3, S100A11, SEC23A, SERINC3, SERP1, SET, SIRT1, SIX1, SLC1A5, SLC24A4, SLC33A1, SMAD4, SNAI1, SNAI2, SON, SOX2, SOX4, SOX6, SP1, SPDEF, STARD7, SVOP, TCF12, TCF4, TFAM, TGFBR2, THRB, TIMM8A, TMED4, TMEM65, TMPRSS3, TP53, TPPP, TRAF3, TRIM13, TRPM3, TTC19, TUFT1, TWIST1, TXNDC16, TXNIP, U2SURP, UBE3A, UGDH, UNG, URGCP-MRPS24, USF3, USP1, USP47, USP48, VAV3, VHLL, VIM, VMA22, WNT4, WT1, YAP1, YWHAZ, YY1AP1, ZC3H12C, ZDHHC15, ZFYVE21, ZNF154, ZNF354B, ZNF43, ZNF460, ZNF556, ZNF695, ZNF878, ZNRF2, ZYG11B

Column: 12672_2025_3308_MOESM2_ESM.xlsx-Smoker_down_miRNA_target_pairs-Unnamed_1
Genes (537): ABCB1, ABCC1, ABCF2, ABHD11, ABT1, ACOT9, ACSL4, ACTN1, ACTN4, ADAR, ADPGK, AGMAT, AGO3, AGRN, AHNAK2, AKAP11, AKT3, ALDH5A1, ANGPT4, ANKRD52, ANP32B, ANP32E, ANPEP, ANXA2, AP1B1, AP3B1, AP3D1, APC, API5, APOBEC3F, APP, ARCN1, ARF4, ARHGAP1, ARHGAP12, ARID1A, ARID2, ARID4B, ARMC10, ARMH3, ASAH2, ASH2L, ATG7, ATL3, ATM, ATP6V0A1, ATP6V0E1, ATP6V1B2, ATXN1, AXL, B4GALT7, BAG4, BAMBI, BAX, BCKDHB, BCL10, BCL2L11, BDNF, BMP2, BNC2, BNIP2, BRCA1, BRI3BP, BTG3, C9orf40, CACNA2D1, CALM1, CALM2, CALM3, CALN1, CAMK2G, CAND1, CAP1, CAPRIN1, CAPRIN2, CASP3, CASP7, CCDC124, CCDC137, CCDC22, CCDC71L, CCL2, CCND1, CD109, CD274, CD2AP, CDC6, CDCP1, CDH2, CDK2, CDK4, CDK6, CDKN1A, CDX2, CEP97, CERCAM, CERS2, CETN3, CFAP97D1, CFL2, CHAF1B, CHMP2A, CHRAC1, CKAP2, CLCN3, CLDN12, CLEC12B, CNIH4, CNN3, CNOT12, CNOT6L, COIL, COL12A1, COL4A2, COMMD2, COPB1, COPG1, COPZ1, CORO1C, COXFA4, CPOX, CREBRF, CRIM1, CRIP2, CRISPLD2, CRK, CSRP1, CTBP2, CTDNEP1, CTSC, CTTN, CXCL12, CXCL8, DBN1, DCAKD, DCBLD2, DCUN1D1, DDB2, DDX3X, DDX5, DHX15, DMAC2L, DNAJB1, DOLPP1, DSG2, DUSP5, DYNC1LI2, E2F1, ECHS1, EDF1, EDN1, EFCAB14, EFTUD2, EGFR, EHD3, EHMT1, EHMT2, EIF2S1, EIF4A2, EIF4G1, EMD, EMSY, EPB41L2, ERCC1, ESR1, ETS1, F2RL2, FABP3, FAS, FASN, FASTK, FBXL18, FBXL5, FBXW7, FCHO2, FEM1C, FERMT2, FGF2, FLNA, FLNB, FLNC, FLOT2, FN1, FNDC3A, FNDC3B, FOLR1, FOXB1, FOXJ3, FOXK2, FOXP1, FRMD3, FRS2, FZD7, G6PD, GABPB1, GAK, GAP43, GID4, GIGYF1, GJA1, GLO1, GNA13, GNAI1, GNAI2, GNAI3, GNAT2, GNB1, GNB2, GNPNAT1, GNS, GOLGA7, GP2, GPATCH11, GPC1, GPD2, GPR137B, GPR55, GRAMD1B, GTF2A1, GTF3C6, H3-3B, H3-5, HACD2, HACD3, HADH, HAND2, HAUS8, HBP1, HCN2, HCN4, HDAC4, HES7, HIF1A, HIPK3, HIVEP1, HMGA2, HMGB1, HNRNPA1, HNRNPU, HSP90B1, HSPD1, IER5, IGF1, IL10, IL11, IL5RA, IL6ST, IQGAP3, IRF2BPL, IST1, ITGA6, ITGB4, JUP, KANSL1L, KATNAL1, KCNE1, KCNJ2, KIAA1191, KIF23, KIF2A, KIF5B, KLF6, KLHL28, KPNA2, KPNA3, KRAS, KRT75, KSR2, LAPTM4A, LASP1, LCP1, LDLR, LGALS3BP, LHFPL5, LIMA1, LIMK1, LIMS1, LIN7C, LONRF3, LRP1, LRRC8A, LRRC8C, M6PR, MAD2L1, MAP3K2, MAP3K9, MAPK1, MAPK14, MAPK9, MARVELD1, MASTL, MATR3, MC2R, MCM3, MDM2, MECP2, MED17, MEF2A, MET, MFN2, MGST2, MIDN, MIMS1, MITF, MKNK2, MNT, MOB1B, MOB4, MON2, MOV10, MPL, MRC2, MRFAP1, MRPL19, MRPS10, MSH3, MSMO1, MT-CO1, MT-ND1, MTA3, MTHFD2, MTX1, MUC17, MYLIP, MYO1A, MYO1B, MYO3B, NABP1, NAGK, NAIP, NCOA3, NELFCD, NETO2, NFAT5, NFATC2IP, NIBAN1, NIFK, NIPA1, NOMO1, NOTCH1, NOTCH2, NOTCH3, NPAT, NR2C2, NRBP1, NRP1, NSUN4, NT5C1B, NUFIP2, NUP160, NUP50, OAT, ODR4, OXCT1, P3H4, PABPC1L2A, PABPC1L2B, PANK1, PAQR5, PARP15, PAX3, PDCD10, PDE7A, PDIA3, PDLIM7, PFKP, PGD, PGM2, PGRMC2, PHF7, PIAS4, PICALM, PIGT, PIK3CA, PIM1, PKMYT1, PLEKHA1, PLEKHA6, PLEKHS1, PLS1, PLS3, PNP, POFUT4, POGK, POLA2, POM121, POM121C, POU3F3, PPARG, PPIB, PPP2R5A, PQBP1, PRDX2, PRIM1, PRKAA1, PRNP, PRR23A, PRSS21, PSIP1, PSMG1, PTBP1, PTBP2, PTEN, PTMA, PTPN4, PTPRF, PWP1, PXDN, PXK, QSOX1, RAB11FIP1, RAB22A, RAB5B, RALB, RAN, RAPH1, RARB, RB1, RBM12B, RBM28, REEP3, REG4, RFT1, RIMOC1, RND3, RNF138, ROMO1, RPS27A, RRBP1, RRM2, RSRC2, RUNX1, RUNX3, S1PR1, SAC3D1, SCAMP2, SDC4, SDHD, SEC23IP, SERP1, SERPINB5, SFXN1, SH3BGRL3, SH3PXD2A, SIGMAR1, SLC25A1, SLC25A22, SLC27A4, SLC2A3, SLC33A1, SLC44A1, SLC8A1, SMAD1, SMAD5, SMAD9, SNAI2, SNAPIN, SNX6, SOD2, SOX4, SPRED1, SRSF2, SRSF9, SRXN1, SSNA1, STAT3, SUCO, SUGP1, SYNE1, TAGLN2, TAX1BP1, TFAM, TGFB1, TGFBI, TGFBR2, THBS1, THY1, TIMP2, TIPE1, TKT, TMCO1, TMEM127, TMEM64, TMF1, TMX1, TNFRSF21, TNKS2, TPM1, TPM2, TPM3, TPM4, TPPP, TPRG1L, TSG101, TWF1, TWF2, TWIST1, TXK, TXNIP, U2SURP, UBAC2, UBC, UGDH, UHRF1, ULK1, UNC93B1, USP28, USP48, VAV3, VEGFA, WASF2, WDFY1, WDR11, WDR17, WEE1, XIAP, XPO6, YOD1, YWHAQ, YWHAZ, ZBTB18, ZBTB33, ZBTB4, ZBTB7A, ZBTB8B, ZDHHC21, ZFYVE21, ZIC5, ZNF107, ZNF12, ZNF354B, ZNF578, ZNF622, ZNF682, ZNFX1, ZNRF2, ZYG11A

Column: 12672_2025_3308_MOESM2_ESM.xlsx-Alcohol_up_miRNA_target_pairs-Unnamed_1
Genes (138): ACOT9, AGO2, AKT2, ANKEF1, AP1S2, BCL2, BLCAP, BMP7, BNIP3L, CALN1, CCND1, CD226, CDC42, CDK6, CEP350, COL8A1, COX19, CREB5, CSE1L, CTBP1, CUL4A, CXCL12, DBN1, DCLK1, DCPS, DDI2, DDIT3, DDX6, DGKG, DNTTIP2, E2F6, EGFR, ELOVL6, EZH2, FAM241A, FJX1, FOXN1, FUNDC1, GLIPR1, GUF1, H2AC12, HCFC2, HMX1, HOXA11, HSPA6, IGF2R, IGFBP5, IKZF2, IL10RA, IL11, ITGA1, ITPR1, KCNMA1, KDM1A, KDM2A, KDM4A, KDM5B, KDM7A, KIT, KLF12, KLHL15, L2HGDH, LANCL3, LARP1, LONRF3, LRRC55, LYRM4, M6PR, MAP2K1, MED1, MET, MID1IP1, MITF, MMP9, MRI1, MSI1, MT-CO2, MTMR6, MUC4, MYO18A, MYO1C, NCOA2, NCOA3, NFAT5, NFYA, NUAK1, PAK2, PALM2AKAP2, PAQR5, PCCB, PCSK2, PDE3A, PLEKHA3, POFUT4, POP7, POU3F2, PPM1K, PRKAA1, PTBP2, PTGS2, PXN, RAB22A, RAN, RASGRF1, SATB2, SCIN, SCRG1, SELENOS, SERINC3, SKIL, SLC6A3, SLFN12L, SNRK, SON, SOX4, SOX6, SP1, SPARC, SPRY1, SRRD, SSRP1, TCF12, TGFB1, TGFB2, TGFBR2, TPM3, TPPP, TRIM13, TXNIP, UBXN2A, VAV3, VGLL2, XRN1, YBX1, ZC3H12C, ZNF154, ZNF774, ZNRF2

Column: 12672_2025_3308_MOESM2_ESM.xlsx-Alcohol_down_miRNA_target_pairs-Unnamed_1
Genes (162): ABCF1, ADH5, AGAP9, AGO2, AKR7L, AKT2, APC, ARL5C, BANK1, BCL2, BMP3, BMPR2, CABP4, CALM2, CCDC38, CDC5L, CEBPD, CEP20, CNBP, CNNM3, CRLF3, DAPK2, DCPS, DENND2C, DUSP19, E2F1, EGFR, EMC1, ESF1, ESRRA, EZR, FADS6, FAM241A, FBXL18, FOXK1, FOXO1, FUT1, GAPVD1, GAS1, GATAD1, GNG4, GTF2H5, GUF1, HAUS3, HAVCR1, HERPUD1, HOOK3, HOXA10, HOXD10, HSPA6, IKZF3, INPPL1, IRAK1BP1, JAK2, KATNAL1, KCNE4, KIFC1, KLF4, KLF8, LYRM4, MARCKS, MCCC2, MCM8, MMP11, MOB1B, MOCS3, MPL, MPLKIP, MRO, MSANTD4, MTHFD1, MTSS1, MYC, MYPN, NAGK, NARF, NCBP3, NF1, NFATC2, NR3C2, ORAI2, OSBPL10, OTULINL, PARVB, PCCB, PDGFB, PFAS, PHLPP2, PIGO, PKM, PLCXD1, PLPP3, PLXDC2, POGLUT3, PSD4, PTK2, PTPRD, PTPRF, RAB19, RAP2B, RBAK, RBMS2, RDH10, RGS9BP, RHD, RILPL1, RLIM, ROCK1, ROCK2, RPS27A, RUNX2, SCN3B, SCO1, SCRG1, SELENOS, SIAE, SLC24A4, SLC30A4, SLC60A2, SLFN12L, SMAD5, SMAD9, SMG1, SMS, SND1, SNRPD1, SOX7, SRC, STAT6, STX16, TAOK1, TAS2R5, TFDP2, TIMM29, TIMM8A, TMEM120B, TMEM154, TNFAIP2, TPM3, TRAPPC2, TRIM72, TRIP4, TRUB2, TXNIP, UGDH, UTP4, VAV3, VHLL, VLDLR, WDR17, WIPF2, WT1, YIPF4, ZBTB8B, ZC3H8, ZFAND4, ZFPM2, ZNF107, ZNF383, ZNF485, ZNF749, ZYG11B

Column: 12672_2025_3308_MOESM2_ESM.xlsx-Both_up_miRNA_target_pairs-Unnamed_1
Genes (318): ABCB1, ABCC1, ABCF1, ABCF2, ACSL4, ADAM10, AGO2, AKT2, ANGPT4, ANKEF1, ANKRD13A, AP1S2, APOBEC3F, ARMH3, ATL2, ATP8B3, BCL2, BCL2L11, BCL2L2, BDNF, BIRC2, BLCAP, BLTP3A, BMP3, BNC2, BRI3BP, C1QBP, CAB39, CAPN6, CASP3, CCL2, CCND1, CCNE2, CCR6, CD226, CD274, CD300LG, CDC25A, CDC42, CDC5L, CDH1, CDK3, CDK6, CDKN1A, CEP19, CEP350, CEP97, CIP2A, CKAP2L, CRCP, CREB5, CREBRF, CRIP2, CXCL8, CXCR4, CYBB, DAZAP2, DCAF15, DCPS, DDI2, DDX3X, DEPTOR, DLG4, DNTTIP2, DUSP5, DVL3, E2F3, EDEM1, EFNB2, EIF2AK2, EIF2S1, ELAVL4, ELOVL6, EMC1, EPHX4, ERBB2, ERCC1, EXOC6, EZR, FAM234B, FAM241A, FBXW7, FGF2, FGF21, FHL2, FJX1, FLOT2, FOS, FOXC1, FOXM1, FUS, FUT1, FZD1, GAP43, GAS1, GATA6, GMNN, GPHN, GPR75, GTF2A1, GTF2B, GUF1, HAUS3, HCFC2, HDAC1, HES7, HIC2, HIVEP1, HMGA2, HMX1, HNF4A, HOXA10, HOXA13, HSPA6, HSPB2, IGF1R, IGFBP2, IKZF2, IKZF3, IL11, IL6ST, INPPL1, IRAK1BP1, ITGB1, ITPR1, JAK2, KCNQ2, KHDRBS1, KIAA1191, KLF4, KMT5A, KNSTRN, LARP1, LDHB, LEF1, LEPROTL1, LETM1, LONRF3, LRRC55, LYRM4, LYVE1, LYZ, M6PR, MAP1LC3B, MAP2K1, MAP3K8, MAZ, MCCC2, MCL1, MDM2, MEIS1, MEIS2, MET, METRN, MID1IP1, MIDN, MMP9, MNT, MRPS30, MST1R, MTDH, MTMR6, MTX3, MYC, MYCN, MYLIP, MYO18A, NCAM1, NDUFC2, NF1, NFATC2, NFKB1, NFYA, NLRP9, NOTCH1, NPM3, NTRK2, NUP42, NUP54, OCIAD2, OIP5, OR51E2, ORC1, PALM2AKAP2, PAQR5, PARP1, PCCB, PDGFB, PDK1, PEX26, PHLPP1, PIK3C2A, PIK3CA, PIKFYVE, PKM, PLEKHA1, PLK1, PLPP3, PODXL, POFUT4, POLR1H, POU2F1, PPIL4, PPM1K, PPP2R2A, PRRG4, PRXL2C, PTBP2, PTGS2, RAB10, RAB22A, RAB40B, RAN, RASD1, RASSF9, RBM28, REG4, RGR, RHOA, RHOB, RNF115, RRAS, RRAS2, RUNX1, RUNX2, RUNX3, S100A11, S1PR1, SATB2, SCIN, SCRG1, SEC23A, SELENOS, SEMA4F, SERINC3, SERP1, SET, SIRT1, SIX1, SKIL, SLC24A4, SLC2A1, SLC33A1, SLFN12L, SMAD4, SNAI1, SNAI2, SND1, SON, SOX2, SOX4, SOX6, SOX7, SP1, SPDEF, SPRING1, SPRY1, SRCIN1, SRRD, STARD7, TCF12, TCF4, TGFBR2, THRB, TIMM8A, TMC5, TMED4, TMEM65, TMF1, TMPRSS3, TNFAIP2, TP53, TPPP, TRIM13, TRMO, TRPM3, TUFT1, TXNDC16, TXNIP, UBE3A, UBXN2A, UGDH, UNG, URGCP-MRPS24, USP1, USP28, USP47, VAV3, VHLL, VIM, VMA21, VMA22, WNK3, WT1, YAP1, YWHAG, YWHAZ, YY1AP1, ZBTB8B, ZDHHC21, ZFAND6, ZFPM2, ZFYVE21, ZIC5, ZNF107, ZNF154, ZNF354B, ZNF43, ZNF460, ZNF485, ZNF556, ZNF611, ZNF695, ZNF774, ZNF878, ZNRF2, ZYG11A, ZYG11B

Column: 12672_2025_3308_MOESM2_ESM.xlsx-Both_down_miRNA_target_pairs-Unnamed_1
Genes (7): ARL5C, BANK1, CABP4, GTF2H5, SLC30A4, TAOK1, TRIP4
